Paper: PMC11306056
Source: Rummagene, which extracts columns of genes from supplementary tables. Genes are given as human symbols even where the study used another organism, and not in the table's order.

Column: DataSheet_2.xlsx-Table_S1-Table_S1_Differentially_expressed_genes_DEGs_between_m6Acluster_B_and_A
Genes (876): ABCB11 ABCB4 ABCC4 ABHD3 ACADL ACLY ACSL4 ACSM2A ACSM2B ACSM5 ACSS1 ACTL6A ADAM9 ADD3 ADH1A ADH1B ADH1C ADH4 ADM2 AFM AFP AGR2 AGRN AGXT AGXT2 AKR7A3 ALDH1L1 ALDH3A1 ALDH3B1 ALDOB ALOX5 ANG ANKRD52 ANKS6 ANLN ANO9 ANXA10 ANXA13 ANXA4 AOX1 AP1G2 APCS APOA5 APOC1 APOC3 APOF AQP9 AR ARHGAP11A ARHGEF2 ARID3A ARL4C ARL6IP6 ARNT2 ASAP1 ASF1B ASPDH ASPM ATAD2 ATP11A ATP1A1 ATP2B1 ATP8B2 ATP9A ATXN7L3 AURKA AURKB AZGP1 B3GNT3 B4GALT5 BAAT BACE2 BAIAP2L2 BAK1 BAMBI BAZ2A BCAM BCL9 BCL9L BCOR BCORL1 BEND3 BEX1 BEX2 BEX3 BEX4 BHMT BICC1 BIRC5 BLMH BLVRA BMF BPIFB2 BSPRY BTBD3 BTG2 BUB1 BUB1B C12orf75 C1orf116 C1orf210 C2CD5 C4BPA C6 C6orf132 C8A C9 CA5A CA9 CAPG CARD10 CARMIL1 CASP2 CBFA2T2 CBX1 CBX6 CCL16 CCL20 CCNA2 CCNB1 CCNB2 CCNE1 CCNF CCT5 CD24 CD2AP CD7 CDC20 CDC25A CDC25B CDC25C CDC42BPG CDC42EP1 CDC45 CDC6 CDC7 CDCA2 CDCA3 CDCA4 CDCA5 CDCA7 CDCA7L CDCA8 CDCP1 CDHR2 CDK1 CDK19 CDK2 CDK4 CDKN3 CDO1 CDS1 CDT1 CENPA CENPF CENPH CENPM CENPQ CENPW CEP55 CES1 CES2 CFHR2 CFHR3 CFHR4 CFHR5 CHAF1B CHD3 CHEK1 CHKA CHML CIP2A CKAP2 CKAP2L CKAP4 CKS2 CLDN2 CLDN4 CLGN CLIC1 CLSTN1 CMTM3 CNOT11 CNOT6 COL1A1 COL1A2 COL3A1 COL5A1 COL5A2 COL9A2 CPD CPN2 CPS1 CRMP1 CTH CTHRC1 CTNND2 CTSV CXCL1 CXCL5 CXCL8 CXCR4 CYBA CYP1A1 CYP1A2 CYP2A6 CYP2A7 CYP2B6 CYP2C8 CYP2C9 CYP2E1 CYP3A4 CYP4A11 CYP4A22 CYP4F11 CYP4F2 CYP7A1 CYP8B1 DAGLA DAO DBN1 DCAF16 DCDC2 DCXR DDR1 DDX39B DEPDC1 DEPDC1B DKK1 DLG3 DLGAP5 DLK1 DMKN DNAJC9 DNMT1 DNMT3A DNMT3B DPYS DQX1 DSG2 DTL DUSP9 DYRK2 E2F1 E2F3 E2F8 ECT2 EGLN3 EHF EIF5A2 ELF3 ELF4 ELOVL7 ENAH ENO2 ENPP2 ENPP5 ENTPD2 EPB41L2 EPCAM EPPK1 EPS8L3 ERICH5 ESPL1 ESRP1 ETNPPL ETV4 EVC EXO1 EZH2 F12 F2RL1 F9 FABP4 FAM117B FAM222A FAM222B FAM241B FAM3B FANCD2 FANCE FANCI FBLIM1 FBLN1 FBXO5 FEN1 FETUB FGA FGD6 FGFR2 FGFR3 FGG FKBP10 FLVCR1 FMO1 FMO3 FNBP1L FNBP4 FNDC3B FNDC5 FOXJ1 FOXM1 FOXQ1 FRAS1 FUBP1 FUT4 FZD1 FZD7 G6PD GADD45G GAL3ST1 GAS2L3 GCNT3 GINS1 GLIS2 GLS GLUD2 GLYAT GLYATL1 GMNN GNAZ GNMT GPC3 GPD1 GPD1L GPR160 GPT GPT2 GPX7 GRAMD1A GRB7 GREM2 GSTA1 GSTA2 GSTM1 GTPBP2 GTSE1 H2AC25 H2AX HACD2 HAO1 HAO2 HEATR1 HELLS HGD HGFAC HIC2 HID1 HIF1A HJURP HJV HKDC1 HLA-DQA2 HLTF HMGA1 HMGB2 HMGN1 HMMR HNF1B HP HPD HPR HPS3 HPX HRG HROB HSD11B1 HSD17B13 HSD17B6 HTRA3 HUNK ICAM1 IER3 IFT52 IFT57 IGF2 IGF2BP1 IGF2BP2 IGF2BP3 IGSF1 IGSF23 IGSF3 IKBKE IL1RAP IL4I1 ILDR1 ILF3 IMPDH1 INAVA INCENP IQGAP3 ISYNA1 ITGA3 ITGA5 ITGB1 ITGB4 ITM2C ITPKA ITPR3 KCTD17 KDF1 KHDC4 KIF11 KIF12 KIF14 KIF15 KIF18A KIF18B KIF20A KIF20B KIF23 KIF2C KIF4A KIFC1 KLF5 KLHL23 KNTC1 KPNA2 KRABD3 KRT19 KRT23 KRT80 LAD1 LAMB1 LAMC1 LAPTM4B LARGE2 LASP1 LBR LDHD LECT2 LGALS2 LGALS3BP LIG1 LIMD2 LIMK1 LIN9 LINGO1 LMNB1 LMNB2 LOXL4 LPAR2 LPCAT1 LRCOL1 LRIG3 LRRC1 LTB LYZ LZTS2 MACROH2A2 MAD2L1 MAGED1 MAL2 MAMLD1 MAPK13 MAPRE1 MARCKS MARCKSL1 MASP2 MAT1A MAT2A MBD6 MCM10 MCM2 MCM3 MCM4 MCM5 MCM6 MCM7 MDFI MDK MELK MELTF MEP1A MEST MEX3A MFAP2 MFSD2A MFSD6 MIB1 MID1IP1 MIS18A MISP MKI67 MMD MMP11 MMP12 MMP14 MMP7 MMP9 MOGAT2 MPZL1 MSI1 MT1A MT1X MT2A MTHFD1L MYBL2 MYRF MYRIP NAA40 NAALADL1 NAP1L1 NAT2 NBEAL2 NCAPD2 NCAPG NCAPG2 NCAPH NCEH1 NCK2 NDC80 NDRG1 NECAB2 NEK2 NEMP1 NEURL3 NFATC2 NFE2L3 NFYA NHSL3 NIBAN2 NID1 NNMT NPNT NPTX2 NR1I3 NRM NRSN2 NSD2 NT5DC2 NTS NUF2 NUP107 NUP205 NUP210 NXPH4 OGDHL OLFML3 OR2I1 ORC1 OSBPL3 OSGIN1 OTC P2RX4 P3H4 PABPC1L PAFAH1B3 PAGE4 PAK1 PAPLN PAQR5 PBK PBX2 PCK1 PDE9A PDX1 PEG10 PELI1 PFKFB1 PFKFB3 PFN2 PGAP4 PGC PHF19 PI3 PIF1 PIGS PIMREG PITX1 PKDCC PKM PLAGL2 PLBD1 PLCB1 PLEKHB1 PLEKHG6 PLG PLIN3 PLK1 PLOD2 PLP2 PLPP2 PLXNA1 PLXNA3 PM20D2 PMEPA1 PNMA1 PNMA3 PODXL2 POF1B POGK POLD1 PON1 POSTN POU2AF3 PPM1H PPP1R9A PRAME PRKCD PRKCI PRKDC PRMT2IP PROZ PRR11 PRR12 PRR15L PRRC2A PRRC2C PRSS3 PSPH PSRC1 PTBP3 PTK7 PTP4A3 PTTG1 PYCR1 QSOX1 RAB11FIP1 RAB25 RAB34 RAB3D RACGAP1 RAD21 RAD51 RAD51AP1 RAP1GAP RAP2A RASSF3 RAVER2 RBL1 RBP4 RBP5 RCAN3 RCC2 RDH16 RECQL4 RFC4 RGS1 RGS2 RHNO1 RIBC2 RIDA RMI2 RNF144A RNF44 ROBO1 RPL39L RRM2 RTP3 S100A11 S100A14 S100A6 S100P SAA1 SAA2 SACK1D SALL2 SALL4 SAPCD2 SCAMP5 SCARA3 SDS SEC14L2 SEC24C SEL1L3 SEMA4C SEMA6A SERPINC1 SERPINE2 SERPINH1 SERPINI1 SFI1 SFN SFRP5 SFXN3 SGCE SGO2 SGPP2 SINHCAF SIPA1L3 SIRAL2 SKA1 SKA3 SKIL SLC10A1 SLC12A2 SLC13A2 SLC13A5 SLC15A1 SLC16A3 SLC18B1 SLC1A2 SLC1A5 SLC22A1 SLC22A12 SLC25A47 SLC27A2 SLC27A5 SLC28A1 SLC29A4 SLC2A6 SLC34A2 SLC38A1 SLC39A6 SLC41A1 SLC44A3 SLC45A4 SLC46A3 SLC6A13 SLC6A6 SLC6A8 SLC75A1 SLC7A1 SLC9D1 SLCO4C1 SLFN13 SMAD5 SMARCC1 SMARCD1 SMC3 SMC4 SMIM24 SMIM32 SMOX SNAP25 SOAT2 SOBP SOX12 SOX4 SOX9 SPAG5 SPATC1L SPATS2 SPATS2L SPC24 SPC25 SPDL1 SPHK1 SPIN1 SPINDOC SPINK1 SPINT1 SPINT2 SPMIP4 SPRING1 SQLE SRC SRD5A2 ST14 STAT1 STIL STK24 STK26 STK39 STMN1 STX3 SULT1B1 SULT1C2 SULT1C4 SULT2A1 SUSD4 SYNJ2 TACC3 TARBP1 TAT TC2N TCEAL8 TCEAL9 TCF19 TCF3 TEAD2 TEDC2 TES TESC TET3 TFDP1 TFF2 TGFA TGFB1 TGIF2 THBS1 THRSP TIMELESS TJP3 TLCD3A TMC4 TMC6 TMED3 TMEM132A TMEM51 TMEM65 TMEM98 TMPO TMPRSS3 TMSB10 TNFRSF21 TNNC1 TOP2A TOPBP1 TOR3A TPM4 TPR TPX2 TRAIP TRIM31 TRIM71 TRIP13 TRNP1 TROAP TSKU TSPAN15 TTC36 TTK TTLL4 TTR TUBA1B TUBA1C TUFT1 TYMS TYRO3 U2SURP UBA2 UBE2C UBE2Q2 UBE2T UBXN10 UCHL1 UGT1A4 UGT2B10 UGT2B15 UGT2B7 UHRF1 UNC119B UNC5CL UPK3A USP1 USP22 UTRN VCAM1 VEGFB VIL1 VNN2 WASF1 WDHD1 WDR6 WDR62 WDR76 WEE1 WNK2 WSB1 XRCC2 YEATS2 YWHAZ ZBED4 ZBTB12 ZCCHC3 ZDHHC13 ZFP36L2 ZIC2 ZIC5 ZMIZ1 ZNF14 ZNF239 ZNF28 ZNF320 ZNF331 ZNF468 ZNF496 ZNF710 ZNF761 ZNF816 ZNF83 ZNF888 ZSWIM5 ZWINT

Column: DataSheet_2.xlsx-Table_S17-Table_S17_Comparisons_of_122_immunomodulators_between_m6Ariskscore_groups_High-riskscore_group_VS_Low-riskscore_group
Genes (122): B2M BTNL2 CCL1 CCL11 CCL13 CCL14 CCL15 CCL16 CCL17 CCL18 CCL19 CCL2 CCL20 CCL21 CCL22 CCL23 CCL24 CCL25 CCL26 CCL28 CCL3 CCL4 CCL5 CCL7 CCL8 CCR1 CCR10 CCR2 CCR3 CCR4 CCR5 CCR6 CCR7 CCR8 CCR9 CD27 CD276 CD28 CD40 CD40LG CD48 CD70 CD80 CD86 CX3CL1 CX3CR1 CXCL1 CXCL10 CXCL11 CXCL12 CXCL13 CXCL14 CXCL16 CXCL17 CXCL2 CXCL3 CXCL5 CXCL6 CXCL8 CXCL9 CXCR1 CXCR2 CXCR3 CXCR4 CXCR5 CXCR6 ENTPD1 HHLA2 HLA-A HLA-B HLA-C HLA-DMA HLA-DMB HLA-DOA HLA-DOB HLA-DPA1 HLA-DPB1 HLA-DQA1 HLA-DQA2 HLA-DQB1 HLA-DRA HLA-DRB1 HLA-E HLA-F HLA-G ICOS ICOSLG ID1 IL2RA IL6 IL6R KLRC1 KLRK1 LTA MICB NT5E PVR RAET1E TAP1 TAP2 TAPBP TMIGD2 TNFRSF13B TNFRSF13C TNFRSF14 TNFRSF17 TNFRSF18 TNFRSF25 TNFRSF4 TNFRSF8 TNFRSF9 TNFSF13 TNFSF13B TNFSF14 TNFSF15 TNFSF18 TNFSF4 TNFSF9 ULBP1 XCL1 XCL2 XCR1

Column: DataSheet_2.xlsx-Table_S18-Table_S18_Comparisons_of_the_effector_genes_of_tumor_associated_immune_cells_between_m6Ariskscore_groups_High-riskscore_group_VS_Low-riskscore_group
Genes (36): C1QA C1QB CCL4 CCL5 CD8A CD8B CLEC5A CRTAM CSF1R CTLA4 CXCL10 CXCR3 CYBB FGL2 FLT3LG GZMA GZMB GZMM ID1 IFNG IL21R IL7R LILRA2 LILRB4 MARCO MMP8 MS4A6A NCR1 PRF1 PRR5L SIGLEC1 SLAMF1 SLAMF8 SLC15A3 SPON2 TBX21

Column: DataSheet_2.xlsx-Table_S19-Table_S19_Comparisons_of_the_inhibitory_immune_checkpoints_between_m6Ariskscore_groups_High-riskscore_group_VS_Low-riskscore_group
Genes (33): BTLA BTNL2 CD160 CD200R1 CD244 CD27 CD274 CD276 CD28 CD40 CD40LG CD44 CD48 CD80 CTLA4 HHLA2 ICOS IDO1 IDO2 KIR3DL1 LAG3 LGALS9 NRP1 PDCD1 TIGIT TMIGD2 TNFRSF14 TNFRSF18 TNFRSF9 TNFSF14 TNFSF18 TNFSF4 VTCN1
